Paper: PMC11328374
Gene lists read by software from the paper's tables and supplementary files (Rummagene). Names were converted to human gene symbols, whatever the organism studied; row order is not kept.

Column: 12917_2024_Article_4215.nxml-Table_2-Gene_symbol
Genes (23): ATP1A1 SLC17A3 PPIA SLC2A11 SLC20A1 KCNIP4 AQP7 CILP2 NT5DC2 PCDH8 SLC26A6 MRPL57 SDHA ANGPTL4 AQP6 SLC8A1 CLDN4 AVPR2 AQP5 SLC6A6 AQP11 NRTN AMPD2
